Source: Rummagene, which extracts columns of genes from supplementary tables. Genes are given as human symbols even where the study used another organism, and not in the table's order.

Genes (1374): AACS, AAGAB, AAMP, AARS1, AASDHPPT, ABAT, ABCD2, ABCE1, ABHD11, ABHD14B, ACACB, ACADSB, ACAT2, ACBD3, ACIN1, ACLY, ACO1, ACO2, ACOT7, ACP1, ACTB, ACTBL2, ACTC1, ACTL6A, ACTN1, ACTN4, ACTR1A, ACTR1B, ACTR2, ACTR3, ADAR, ADGRL2, ADH5, ADK, ADSL, ADSS1, ADSS2, AGAP2, AGFG1, AGR2, AHCY, AHCYL1, AHNAK, AHSA1, AIMP1, AIMP2, AIP, AK1, AK2, AK3, AKAP12, AKAP8, AKAP8L, AKR1A1, AKR1B15, AKR1C2, AKR1C3, AKR7A2, AKT1, ALB, ALDH18A1, ALDH5A1, ALDH6A1, ALDH7A1, ALDH9A1, ALDOA, ALDOB, ALDOC, ALYREF, ANKFY1, ANP32A, ANP32B, ANP32E, ANXA11, ANXA2, ANXA3, ANXA5, ANXA6, ANXA7, ANXA9, AOC3, AP1B1, AP1G1, AP1M1, AP1M2, AP1S1, AP2A1, AP2B1, AP2M1, AP2S1, AP3B1, APEH, APEX1, API5, APOBEC3D, APRT, ARCN1, ARF3, ARF4, ARF5, ARF6, ARFGAP1, ARFGAP2, ARHGAP1, ARHGDIA, ARIH1, ARL1, ARL3, ARL8A, ARPC1A, ARPC1B, ARPC2, ARPC3, ARPC4, ASF1A, ASMTL, ASNS, ASS1, ATG16L1, ATG7, ATIC, ATL3, ATP1A1, ATP2A2, ATP5F1A, ATP5F1B, ATP5F1C, ATP6V1A, ATP6V1E1, ATP6V1H, ATXN3, BAG6, BAP1, BAX, BCAP31, BCKDHA, BCLAF1, BIRC6, BLVRA, BLVRB, BOLA2, BPNT1, BRCC3, BTF3, BUB3, BUD31, BZW1, BZW2, C1QBP, CA2, CACYBP, CAD, CALM1, CALR, CALU, CAMK2B, CAND1, CANX, CAP1, CAP2, CAPG, CAPN1, CAPNS1, CAPZA1, CAPZA2, CAPZB, CARHSP1, CARM1, CASP6, CBR1, CBS, CBX3, CCAR2, CCDC6, CCT2, CCT3, CCT4, CCT5, CCT6A, CCT6B, CCT7, CCT8, CDC37, CDC42, CDC42BPB, CDK1, CDK4, CFL1, CHORDC1, CIAO1, CIRBP, CLIC1, CLIC3, CLIC4, CLNS1A, CLTC, CMBL, CNDP2, CNOT1, CNOT3, COL4A6, COLGALT1, COMT, COPA, COPB1, COPB2, COPE, COPG1, COPG2, COPS2, COPS3, COPS5, COPS6, COPZ1, CORO1B, CORO1C, CORO7, COTL1, CP, CPNE3, CPS1, CRABP2, CRIP2, CS, CSDE1, CSE1L, CSNK1A1, CSNK2A1, CSNK2B, CSRP1, CSTB, CSTF1, CTBP1, CTBP2, CTNNA1, CTNNB1, CTPS1, CTPS2, CTSC, CTSD, CTSZ, CTTN, CUL1, CUL3, CWF19L1, CYLD, CYRIB, DAGLB, DARS1, DARS2, DBNL, DCAF1, DCAF7, DCK, DCPH1, DCPS, DCTN1, DCTN4, DCTPP1, DCXR, DDB1, DDI2, DDOST, DDTL, DDX1, DDX17, DDX19A, DDX39A, DDX39B, DDX3X, DDX42, DDX5, DDX6, DECR1, DEPTOR, DHFR, DHTKD1, DHX15, DHX9, DIAPH1, DLAT, DLD, DLST, DNAAF5, DNAJA1, DNAJA2, DNAJA4, DNAJB1, DNAJB11, DNAJB6, DNAJC7, DNM2, DNMT1, DNPEP, DNPH1, DPCD, DPP3, DPP7, DPP9, DPYSL2, DSC1, DSP, DSTN, DTYMK, DYNC1H1, DYNC1I2, DYNC1LI1, DYNLL1, ECH1, ECHS1, ECI1, ECPAS, EEA1, EEF1A1, EEF1A2, EEF1AKMT4, EEF1B2, EEF1D, EEF1G, EEF2, EEIG2, EFTUD2, EHD1, EIF2A, EIF2AK2, EIF2B5, EIF2S1, EIF2S2, EIF2S3, EIF3A, EIF3B, EIF3CL, EIF3D, EIF3E, EIF3F, EIF3G, EIF3H, EIF3I, EIF3L, EIF3M, EIF4A1, EIF4A2, EIF4A3, EIF4E, EIF4G1, EIF4G2, EIF4H, EIF5, EIF5A, EIF6, EIPR1, ELAVL1, ELOC, ELP1, EML2, ENO1, ENO3, ENOPH1, EPB41L2, EPPK1, EPRS1, EPS8L1, EPS8L2, ERO1A, ERP29, ERP44, ESD, ESYT1, ETF1, ETFA, ETFB, EWSR1, EXOSC4, EZR, FABP5, FAHD1, FAM120A, FAM20B, FARSA, FARSB, FASN, FASTKD4, FBP1, FBP2, FBXO22, FDPS, FDXR, FEN1, FERMT2, FH, FKBP1A, FKBP3, FKBP4, FLG2, FLII, FLNA, FLNB, FN3KRP, FSCN1, FTH1, FTO, FUBP1, FUBP3, FUS, G3BP1, G6PD, GAB2, GALK1, GANAB, GAPDH, GARS1, GART, GBA1, GBE1, GBX1, GCA, GCDH, GCN1, GDI1, GDI2, GEMIN5, GET3, GET4, GFM1, GFPT1, GFUS, GGCT, GGH, GIGYF2, GLA, GLO1, GLRX3, GLUD1, GLUL, GMDS, GMFB, GMPPB, GMPS, GNA13, GNAI3, GNB2, GOLGA4, GOLPH3, GORASP2, GOT1, GOT2, GPD1L, GPI, GPS1, GREB1, GRHL3, GRHPR, GSK3B, GSN, GSPT1, GSR, GSS, GSTM3, GSTP1, GTF2E2, GTF2I, GTF3C3, GYS1, H2AC4, H2BC12, H3C1, H4C1, HACD2, HADH, HADHA, HADHB, HAGH, HAPLN1, HARS1, HBA2, HBD, HCFC1, HDAC1, HDAC2, HDAC6, HDHD3, HDHD5, HDLBP, HEATR6, HEXA, HEXB, HGS, HINT1, HK1, HK2, HMBS, HMGB1, HNRNPA0, HNRNPA1, HNRNPA2B1, HNRNPA3, HNRNPAB, HNRNPC, HNRNPD, HNRNPDL, HNRNPF, HNRNPH1, HNRNPH2, HNRNPH3, HNRNPK, HNRNPL, HNRNPLL, HNRNPM, HNRNPR, HNRNPU, HNRNPUL1, HNRNPUL2, HP, HPRT1, HRNR, HSD17B10, HSD17B4, HSP90AA1, HSP90AB1, HSP90B1, HSPA14, HSPA1A, HSPA4, HSPA5, HSPA8, HSPA9, HSPB1, HSPD1, HSPH1, HUWE1, HYOU1, IARS1, IARS2, IDE, IDH1, IDH2, IDH3A, IDH3B, IDH3G, IDI1, IL1RAPL1, ILF2, ILF3, IMPDH2, INF2, INPP4B, INPPL1, IPO5, IPO7, IQGAP1, IRF3, IRGQ, IRS1, ISG15, ISOC1, ITIH4, ITPA, ITPK1, IVD, JOSD2, KARS1, KDELR2, KDM1A, KEAP1, KHDRBS1, KHSRP, KIF5B, KLC1, KLC2, KPNA2, KPNA3, KPNA4, KPNA5, KPNB1, KRT1, KRT10, KRT14, KRT16, KRT17, KRT18, KRT19, KRT2, KRT5, KRT6A, KRT6C, KRT75, KRT8, KRT9, KYNU, L2HGDH, LAP3, LARS1, LASP1, LCMT1, LDHA, LGALS1, LGALS3, LGALS3BP, LGALS7, LLGL2, LMAN2, LMNA, LMNB1, LPP, LRBA, LRPPRC, LRRC47, LRRC58, LRRC59, LSM8, LTA4H, LTF, LXN, LYAR, LYPLA2, MAF1, MAGED2, MAGOH, MANF, MAP2K1, MAP2K2, MAP4, MAPK1, MAPK3, MAPRE1, MAPT, MARS1, MAT2A, MAT2B, MATR3, MCCC1, MCCC2, MCM2, MCM3, MCM4, MCM5, MCM6, MCM7, MCMBP, MDH1, MDH2, ME1, MEMO1, MESD, METAP1, METTL2A, METTL3, MGMT, MIA3, MIF, MLST8, MOB1B, MPI, MPST, MRI1, MRPL13, MRPL2, MRPL21, MRPL3, MRPS10, MRPS11, MRPS9, MSI2, MT-CO2, MTHFD1, MTREX, MVD, MYDGF, MYEF2, MYG1, MYH14, MYH9, MYL6, MYO6, MYOF, NAA10, NAA15, NACA, NADSYN1, NAGK, NAGLU, NAMPT, NANS, NAP1L1, NAPA, NARS1, NARS2, NAXE, NBN, NCAPH, NCBP1, NCKAP1, NDRG1, NEDD4, NELFB, NHERF1, NHLRC2, NIBAN2, NIF3L1, NIPSNAP1, NIPSNAP2, NIPSNAP3B, NIT2, NLE1, NLN, NMD3, NME1, NME2, NMT2, NONO, NOS1AP, NOSIP, NPEPPS, NPLOC4, NPM1, NQO1, NR2C2AP, NRAS, NRBP1, NRDC, NSDHL, NSF, NSUN2, NT5C2, NT5DC1, NUBP2, NUCLEOLIN, NUDC, NUDCD1, NUDT21, NUMA1, NUP37, NUP62, NUP93, NUP98, NUTF2, OCRL, OGA, OGDH, OGFOD1, OGFR, OGT, OLA1, OSBP, OSBPL9, OSGEP, OSTF1, OTUB1, OTUB2, OTUD1, OTUD6B, OTUD7B, OTULIN, OXCT1, P4HA1, P4HA2, P4HB, PA2G4, PABPC1, PABPC4, PABPN1, PAFAH1B1, PAFAH1B2, PAICS, PAK2, PAPSS1, PAPSS2, PARD6B, PARK7, PC, PCBP1, PCBP2, PCBP3, PCK2, PCMT1, PCNA, PCYT1A, PCYT2, PDCD6IP, PDE12, PDHA1, PDHB, PDIA3, PDIA4, PDIA6, PDLIM5, PDXDC1, PDXK, PEBP1, PFAS, PFKL, PFKM, PFKP, PFN1, PFN2, PGAM1, PGD, PGK1, PGM2, PGM3, PGPEP1, PHAF1, PHB2, PHGDH, PHPT1, PICALM, PIP4K2A, PIP4K2C, PITRM1, PKM, PLAA, PLBD2, PLCG1, PLCG2, PLEC, PLOD2, PLOD3, PLP1, PLS1, PMM2, PMPCA, PMPCB, PMVK, PNN, PNP, PNPO, POLD1, POLD2, POLDIP2, POLR2A, POLR2H, POR, PPA1, PPA2, PPAT, PPCS, PPIA, PPIB, PPIC, PPIH, PPM1A, PPME1, PPP1CA, PPP1CB, PPP1R12A, PPP1R13L, PPP1R3D, PPP1R7, PPP2CB, PPP2R1A, PPP2R2A, PPP3CB, PPP4C, PPP5C, PPP6C, PPP6R3, PPT1, PRDX1, PRDX2, PRDX3, PRDX4, PRDX5, PRDX6, PREP, PREX1, PRKAA1, PRKAB1, PRKACA, PRKAR1A, PRKCD, PRKCI, PRKCSH, PRMT1, PRMT5, PRMT6, PRPF19, PRPF3, PRPF4, PRPF40A, PRPF8, PRPS2, PRPSAP2, PRSS1, PRSS3, PSMA1, PSMA2, PSMA3, PSMA4, PSMA5, PSMA6, PSMA7, PSMB1, PSMB3, PSMB4, PSMB5, PSMB6, PSMC1, PSMC2, PSMC3, PSMC4, PSMC5, PSMC6, PSMD1, PSMD10, PSMD11, PSMD12, PSMD13, PSMD14, PSMD2, PSMD3, PSMD5, PSMD6, PSMD8, PSME1, PSME2, PSME3, PSMF1, PTBP1, PTBP3, PTGES3, PTMA, PTPA, PTPN11, PTPN6, PTPRF, PUF60, PURB, PWP1, PXN, PYCR3, PYGB, QARS1, QNG1, RAB10, RAB11A, RAB13, RAB14, RAB1A, RAB1B, RAB21, RAB25, RAB2A, RAB35, RAB5A, RAB5C, RAB6A, RAB7A, RAB8A, RAB9A, RABGAP1, RAC2, RACK1, RAD23A, RAD23B, RAD50, RAE1, RAF1, RALY, RAN, RANGAP1, RAP1B, RAP1GDS1, RARS1, RBBP4, RBBP7, RBM12, RBM12B, RBM14, RBM17, RBM4, RBM8A, RBMX, RCC1, RCC2, RCN2, RDX, RELA, RHOA, RHOG, RIC8A, RIMBP3C, RNASEH2A, RNF114, RNH1, RNPEP, RNPS1, RPA1, RPA3, RPL10, RPL10A, RPL11, RPL12, RPL13, RPL14, RPL15, RPL17, RPL18, RPL18A, RPL21, RPL22, RPL23, RPL23A, RPL24, RPL26, RPL27, RPL27A, RPL28, RPL3, RPL31, RPL34, RPL35, RPL35A, RPL36A, RPL4, RPL5, RPL6, RPL7, RPL8, RPL9, RPLP0, RPN1, RPN2, RPS10, RPS11, RPS12, RPS13, RPS14, RPS15, RPS15A, RPS16, RPS17, RPS18, RPS19, RPS2, RPS20, RPS21, RPS23, RPS24, RPS26, RPS27, RPS27L, RPS28, RPS29, RPS3, RPS3A, RPS4X, RPS5, RPS6KB1, RPS7, RPS8, RPS9, RPSA2, RRAS2, RRBP1, RRM1, RRM2, RTCB, RTL9, RTN3, RTN4, RTRAF, RUVBL1, RUVBL2, S100A11, S100A7, S100A8, S100A9, SAE1, SAFB, SAP18, SAR1B, SARS1, SARS2, SART3, SBDS, SCAMP2, SCPEP1, SCRIB, SCRN1, SDF2, SDF2L1, SDHA, SDSL, SEC13, SEC16A, SEC22B, SEC23A, SEC23B, SEC23IP, SEC24A, SEC24C, SEC31A, SEH1L, SELENBP1, SEPHS1, SEPTIN2, SEPTIN7, SEPTIN8, SEPTIN9, SERBP1, SERPINB1, SERPINB4, SERPINB6, SERPINH1, SET, SETD3, SF3B1, SF3B2, SF3B3, SF3B4, SFPQ, SH3GL1, SH3GLB2, SHMT1, SHMT2, SHPK, SHROOM3, SKIC8, SLC16A7, SLC25A24, SLC25A5, SLC3A2, SLIRP, SMAD2, SMAP1, SMARCC2, SMARCD2, SMC4, SMS, SMU1, SND1, SNRNP200, SNRNP40, SNRPC, SNRPD1, SNRPE, SNRPF, SNX1, SNX27, SNX3, SNX5, SOD1, SORD, SPCS2, SPR, SPRYD4, SPTAN1, SPTBN1, SPTLC1, SRGAP2, SRI, SRM, SRP14, SRP68, SRP72, SRRM2, SRRT, SRSF1, SRSF10, SRSF3, SRSF4, SRSF6, SRSF7, SRSF9, SSB, SSBP1, SSR4, STAG2, STAM2, STARD10, STAT1, STAT2, STAT3, STAU1, STIP1, STK25, STMN1, STRAP, STRBP, STT3A, STUB1, STXBP3, SUCLA2, SUCLG1, SULT2B1, SUMO1, SUMO2, SURF4, SYNCRIP, SYNE1, SYTL5, TAF15, TAGLN2, TALDO1, TARDBP, TARS1, TARS2, TATDN1, TBCB, TBCC, TBCE, TBL1X, TBL1XR1, TCERG1, TCP1, TECPR1, TF, TFG, TFRC, THRAP3, TIA1, TIGAR, TIMM50, TKFC, TKT, TLE3, TLK2, TLN1, TM9SF3, TMED10, TMED2, TMED9, TMOD3, TNPO1, TNPO2, TNPO3, TOLLIP, TP53RK, TPD52L1, TPI1, TPM4, TPP1, TPP2, TPT1, TRA2B, TRAP1, TRIM16, TRIM25, TRIM28, TRIM33, TRIP13, TRIP6, TSFM, TSN, TST, TTC12, TTC21B, TTLL12, TUBA1B, TUBB, TUBB1, TUBB2A, TUBB3, TUBB4B, TUBB6, TUBG1, TUFM, TWF1, TXN, TXNL1, TXNRD1, U2AF1, UACA, UBA1, UBA2, UBA6, UBB, UBE2E1, UBE2G1, UBE2I, UBE2K, UBE2L3, UBE2M, UBE2N, UBE2V1, UBE2Z, UBR7, UBXN1, UCHL3, UCHL5, UCK2, UGDH, UGGT1, UGP2, UMPS, UNC45A, UPF1, UQCRC1, UQCRC2, USO1, USP1, USP10, USP11, USP12, USP13, USP14, USP15, USP16, USP19, USP20, USP22, USP24, USP25, USP28, USP3, USP30, USP32, USP33, USP34, USP38, USP4, USP40, USP42, USP46, USP47, USP48, USP5, USP6, USP7, USP8, USP9X, USP9Y, VAPA, VARS1, VASP, VBP1, VCL, VCP, VCPIP1, VDAC1, VDAC2, VIPAS39, VPS26A, VPS29, VPS33A, VPS33B, VPS35, VPS4B, VTA1, WARS1, WBP2, WDR1, WDR12, WDR18, WDR26, WDR37, WDR70, WDR77, WDR82, WNK1, XPO1, XPO4, XPO5, XPOT, XRCC5, XRCC6, XRN2, YARS1, YBX1, YBX3, YIPF5, YTHDF1, YWHAB, YWHAE, YWHAG, YWHAQ, YWHAZ, YY1, ZC3H18, ZNF185, ZNF207, ZNF66, ZNG1F, ZRANB2
Column: 44386_2026_92_MOESM6_ESM.xlsx-FP_Cocktail_PR619-Gene

Genes (45): ATXN3, BAP1, CYLD, JOSD2, OTUB1, OTUB2, OTUD1, OTUD6B, OTUD7B, OTULIN, UCHL3, UCHL5, USP1, USP10, USP11, USP12, USP13, USP14, USP15, USP16, USP19, USP20, USP22, USP24, USP25, USP28, USP3, USP30, USP32, USP33, USP34, USP38, USP4, USP40, USP42, USP46, USP47, USP48, USP5, USP6, USP7, USP8, USP9X, USP9Y, VCPIP1
Column: 44386_2026_92_MOESM6_ESM.xlsx-FP_Cocktail_PR619_DUBs-Gene

Genes (1742): AARS1, AASDHPPT, ABAT, ABCF1, ABHD11, ABTB3, ACAP3, ACAT2, ACBD3, ACIN1, ACLY, ACO1, ACO2, ACOT7, ACP1, ACSL5, ACSL6, ACSM1, ACTN1, ACTN4, ACTR2, ACTR3, ADAM21, ADAM28, ADAM29, ADAMTS12, ADAMTS16, ADAR, ADCK2, ADGRB3, ADH5, ADK, ADRM1, AFF2, AFF3, AGAP6, AGR2, AHCY, AHNAK, AHNAK2, AHSA1, AIFM1, AIMP1, AIMP2, AIP, AK5, AKAP10, AKAP12, AKAP5, AKR7A2, AKT1, ALAD, ALB, ALDH16A1, ALDH18A1, ALDH6A1, ALDH9A1, ALDOA, ALDOC, ALKBH2, ALPL, ALYREF, AMBP, ANKDD1A, ANKFY1, ANKRD12, ANKRD26, ANKRD31, ANKRD33B, ANKRD55, ANO3, ANO7, ANP32B, ANP32E, ANXA11, ANXA3, ANXA4, ANXA5, ANXA6, ANXA7, ANXA9, AP1B1, AP1G1, AP1M1, AP1M2, AP2A1, AP2B1, AP2M1, AP2S1, AP3B1, AP3S1, APC, APC2, APEH, APEX1, API5, APPL2, APRT, ARCN1, ARF4, ARF5, ARF6, ARFGAP2, ARHGAP1, ARHGAP20, ARHGAP32, ARHGAP4, ARHGDIA, ARID1B, ARID2, ARID3C, ARID5B, ARL1, ARL3, ARPC1A, ARPC1B, ARPC2, ARPC4, ARRDC1, ASF1A, ASF1B, ASH1L, ASMTL, ASNS, ASPM, ASS1, ASTN1, ATG3, ATG5, ATIC, ATL3, ATOSB, ATP10A, ATP1B1, ATP2A2, ATP2B1, ATP4A, ATP5F1A, ATP5F1B, ATP5F1C, ATP6V1A, ATP6V1B2, ATRX, ATXN2, ATXN3, ATXN7, BAG6, BAIAP3, BAP1, BAX, BCL9, BIRC6, BIRC7, BLTP1, BLVRA, BLVRB, BMAL1, BMS1, BMX, BNIP5, BOD1L1, BOLA2, BORCS6, BPNT1, BRCA2, BRD1, BRI3BP, BSN, BUB3, BZW1, BZW2, C10orf71, C1QBP, C1orf56, C5orf63, C8A, CA2, CA4, CABP1, CACHD1, CACNA1B, CACNA1D, CACNA1E, CACNA2D3, CACNB1, CACUL1, CACYBP, CAD, CADPS2, CALCOCO2, CALD1, CALR, CALU, CAMKMT, CAND1, CANX, CAP1, CAP2, CAPG, CAPN1, CAPN2, CAPZA1, CAPZA2, CAPZB, CARHSP1, CARM1, CARMIL1, CARMIL2, CARS2, CASZ1, CAT, CATSPER2, CATSPER4, CBR1, CBS, CBX3, CBX4, CCAR2, CCDC166, CCDC17, CCDC170, CCDC177, CCDC25, CCDC6, CCDC82, CCDC9, CCER1, CCER2, CCNI, CCS, CCT2, CCT3, CCT4, CCT5, CCT6A, CCT7, CCT8, CD163, CD38, CD4, CDC20B, CDC37, CDC40, CDC42, CDC7, CDH19, CDH9, CDK1, CDK10, CDK12, CDK13, CDK4, CECR2, CEP290, CEP95, CERT1, CFP, CGNL1, CGREF1, CHD8, CHD9, CHN2, CHORDC1, CHST2, CIAO1, CIZ1, CKMT1A, CLASP1, CLASP2, CLBA1, CLEC20A, CLIC1, CLMN, CLNS1A, CLSPN, CLSTN3, CLTC, CMBL, CMPK1, CNDP2, CNGB3, CNOT10, CNOT6, CNTN1, CNTN4, COASY, COBL, COL13A1, COL18A1, COL3A1, COL4A2, COPA, COPB1, COPB2, COPE, COPG1, COPS2, COPS5, COPS6, COPZ1, CORO1B, CORO1C, COTL1, CP, CPAP, CPLANE1, CPNE1, CPNE3, CPXM2, CRABP1, CRABP2, CRACD, CRAMP1, CREB5, CREBBP, CREBZF, CRIP2, CROCC, CRYBG3, CS, CSDE1, CSE1L, CSF1, CSNK2B, CSPG4, CSRNP3, CSRP1, CSTB, CSTF1, CSTL1, CTBP1, CTBP2, CTDSPL2, CTNNA1, CTNND1, CTPS2, CTSD, CTSZ, CTTN, CUL1, CUL2, CUL3, CXCR5, CYB5R3, CYCS, CYLD, CYRIB, DAB2IP, DAGLA, DAPP1, DARS1, DARS2, DBNL, DCAF7, DCK, DCLK2, DCPH1, DCTPP1, DDB1, DDOST, DDX1, DDX17, DDX5, DDX51, DDX6, DECR1, DEDD2, DENND2D, DENND4A, DHTKD1, DHX15, DHX37, DHX8, DHX9, DIAPH1, DIS3L, DISC1, DLD, DLGAP5, DMD, DMXL2, DNAAF9, DNAH3, DNAH5, DNAH6, DNAH7, DNAH8, DNAI4, DNAJA1, DNAJA2, DNAJA4, DNAJB1, DNAJB11, DNAJB12, DNAJB6, DNASE1, DNM1, DNM2, DNMBP, DNMT1, DNMT3A, DNPEP, DNPH1, DOCK1, DPP3, DPP9, DPYSL2, DRC3, DSP, DST, DSTN, DTX3L, DTX4, DTYMK, DUS1L, DYNC1H1, DYNC1I2, DYNC1LI1, DYNC2LI1, DYRK1A, DYRK4, EBF3, ECHS1, ECI1, ECPAS, EEF1A2, EEF1B2, EEF1D, EEF1G, EEF2, EEIG1, EEIG2, EFL1, EFTUD2, EGFL8, EHHADH, EIF2AK2, EIF2S1, EIF2S2, EIF3A, EIF3B, EIF3D, EIF3E, EIF3F, EIF3G, EIF3H, EIF3I, EIF3L, EIF3M, EIF4A1, EIF4A2, EIF4A3, EIF4E, EIF4EBP2, EIF4G1, EIF4G2, EIF4H, EIF5, ELAC2, ELAPOR1, ELAVL1, ELOB, ELOC, ELP1, EML2, EML5, ENO1, ENOPH1, EP400, EPM2A, EPM2AIP1, EPPK1, EPRS1, ERC1, ERH, ERI2, ERO1A, ERP44, ESD, ESRP1, ESYT1, ETF1, ETFA, EVL, EZR, FABP5, FAM120A, FAM171A2, FAM186B, FAM220A, FARP2, FARSA, FARSB, FASN, FAT2, FAT3, FAT4, FBP1, FBP2, FBXL17, FCGR2A, FCGR2C, FDPS, FEN1, FKBP15, FKBP1A, FKBP1C, FKBP3, FKBP4, FKBP5, FLAD1, FLG, FLG2, FLNA, FLNB, FLNC, FMNL1, FN3KRP, FNDC1, FOXF1, FOXM1, FPGS, FRK, FRMPD2, FRMPD3, FSCN1, FTH1, FTL, FUBP3, FXR1, FXR2, G3BP1, G6PD, GABRP, GALE, GALK1, GALNT7, GALNTL5, GANAB, GAP43, GAPDH, GAPVD1, GARNL3, GARRE1, GARS1, GART, GBE1, GCA, GCN1, GCNT7, GDF9, GDI2, GET4, GFM1, GFPT1, GFPT2, GFUS, GGA2, GGCT, GLI1, GLRX3, GMDS, GMFB, GMPPB, GMPS, GOLPH3, GOT1, GOT2, GPATCH2L, GPC6, GPI, GPR137, GPR158, GPR161, GPR26, GPS1, GRAMD2B, GREB1, GRHL2, GRHPR, GRID2, GRIK5, GRIN1, GRIN2B, GRIN2C, GSE1, GSN, GSR, GSS, GSTM3, GSTP1, GTF2I, GTSE1, H4C1, HADHA, HADHB, HAGH, HCFC1, HCLS1, HCRTR2, HDAC1, HDAC2, HDGFL2, HDLBP, HEATR6, HECW2, HELZ2, HERC1, HEXA, HEXB, HINT1, HIVEP3, HK1, HLA-A, HMGA2, HNRNPA0, HNRNPA2B1, HNRNPA3, HNRNPAB, HNRNPD, HNRNPDL, HNRNPF, HNRNPH3, HNRNPK, HNRNPL, HNRNPLL, HNRNPM, HNRNPR, HNRNPU, HNRNPUL1, HNRNPUL2, HPRT1, HRC, HRNR, HSD17B10, HSD17B4, HSP90AA1, HSP90AB1, HSP90B1, HSPA4, HSPA5, HSPA8, HSPA9, HSPB1, HSPD1, HSPE1, HSPG2, HSPH1, HTATSF1, HUWE1, HYDIN, HYOU1, IARS1, IARS2, ICA1, IDE, IDH1, IDH2, IDH3A, IDI1, IFT25, IFT43, IFT88, IGHMBP2, IGSF10, IL17RE, ILF2, ILF3, IMMT, IMPA1, IMPDH2, INF2, ING3, INO80, INTS6, INVS, IPO4, IPO5, IPO7, IPO9, IQGAP1, IRF2BP1, IRF3, IRS4, ISG15, ISOC1, ITIH4, ITIH6, ITPA, ITPR1, ITPR3, ITPRIPL1, IZUMO1, JADE2, JARID2, KANK1, KANSL1L, KARS1, KAT14, KATNAL2, KCNH1, KCNJ1, KCNK12, KCNMB3, KCTD3, KDELR2, KDM4C, KDM5A, KEAP1, KHDRBS1, KHSRP, KIF11, KIF20A, KIF20B, KIF23, KIF26A, KIF27, KIF5B, KLC1, KLC2, KLHL22, KLRC3, KMT2E, KNL1, KPNA2, KPNA3, KPNA4, KPNB1, KRT1, KRT10, KRT14, KRT16, KRT18, KRT19, KRT2, KRT5, KRT6A, KRT6C, KRT71, KRT77, KRT8, KRT9, KTN1, KYNU, LAMA5, LAP3, LARS1, LASP1, LAT, LCP1, LDB2, LDHA, LDHAL6A, LDHB, LGALS1, LGALS3, LGALS3BP, LHX6, LHX8, LIMCH1, LIMK2, LIPE, LIPK, LLGL2, LMAN2, LMAN2L, LMF2, LMNA, LMNB1, LMO7, LPP, LRBA, LRIT2, LRP12, LRP1B, LRPPRC, LRRC37A3, LRRC41, LRRC47, LRRC53, LRRC59, LRRC9, LRRK1, LRSAM1, LRTM3, LSM12, LSM14B, LTB4R, LTF, LXN, MAGEB6B, MAGED2, MAGI1, MAP2, MAP2K2, MAP3K15, MAP4K5, MAP7D2, MAP7D3, MAPK1, MAPK3, MAPRE1, MAPT, MARK1, MARS1, MAST2, MAST4, MASTL, MAT2A, MATCAP1, MATR3, MBTPS1, MCCC2, MCF2, MCM2, MCM3, MCM4, MCM5, MCM6, MCM7, MCMBP, MDH1, MDH2, MDN1, ME1, MEMO1, MEPCE, MESD, METAP2, METTL13, MFN2, MGAM, MIER3, MKLN1, MKS1, MLLT6, MORC4, MPST, MRC1, MRI1, MRPL15, MRPS10, MRPS11, MRPS17, MRTFA, MRTO4, MS4A14, MSH2, MSH6, MSL3B, MTA1, MTCL3, MTHFD1, MTRF1L, MTSS1, MUC13, MUC5AC, MVD, MYBBP1A, MYC, MYDGF, MYG1, MYH13, MYH14, MYH15, MYH7, MYH7B, MYH9, MYL6, MYLK3, MYO1D, MYO1E, MYO3A, MYO3B, MYO6, MYO9B, MYOF, MYOM1, MYOM2, NAA10, NAA50, NACA, NADSYN1, NAGK, NAMPT, NANS, NAP1L1, NAPA, NARS1, NAT1, NAV1, NAV3, NAXE, NBAS, NCAN, NCBP1, NCBP2, NCOR1, NDUFA10, NECTIN4, NEDD4L, NEK2, NELFB, NELFE, NET1, NEU1, NFIC, NHLRC2, NHS, NIBAN2, NID2, NINL, NIPSNAP1, NIPSNAP3A, NIT2, NKAP, NKAPL, NLRP5, NLRP9, NMD3, NME1, NME2, NME7, NONO, NOP14, NOSTRIN, NOTCH2, NPC1L1, NPEPPS, NPLOC4, NPM1, NPR1, NQO1, NR2C2AP, NRBP1, NRDC, NSD2, NSF, NSUN2, NT5C2, NT5DC1, NTN1, NUAK2, NUBP2, NUCKS1, NUCLEOLIN, NUDC, NUDCD1, NUDT1, NUDT4, NUDT5, NUMA1, NUP214, NUP93, NYAP2, OFD1, OGA, OGDH, OGFOD1, OGFR, OLA1, OR5L2, OSBP, OSBP2, OSTF1, OTUB1, OTUB2, OTUD1, OTUD4, OTUD6B, OTUD7B, OVGP1, OXSR1, P4HA1, P4HA2, P4HB, PA2G4, PAAF1, PABPC4, PABPN1, PACS1, PACSIN2, PAFAH1B1, PAFAH1B2, PAFAH1B3, PAICS, PALM3, PALMD, PAMR1, PAPSS1, PAPSS2, PARK7, PARP2, PAWR, PC, PCBP1, PCBP2, PCDH7, PCDH9, PCK2, PCLO, PCNA, PCNX2, PCNX3, PCSK1, PCSK2, PCYT2, PDCD6, PDCD6IP, PDCL3, PDE4DIP, PDHA1, PDIA3, PDIA4, PDIA6, PDLIM5, PDPR, PDS5A, PDXDC1, PDXK, PEBP1, PFAS, PFKL, PFKM, PFKP, PFN1, PFN2, PGD, PGK1, PGM2, PHB1, PHB2, PHEX, PHF24, PHF3, PHGDH, PHIP, PHPT1, PHTF1, PIMREG, PIN1, PIP4K2C, PITPNM1, PITPNM2, PITPNM3, PKM, PLAA, PLBD2, PLCG1, PLCG2, PLEC, PLEKHA6, PLEKHA7, PLP1, PMM2, PMPCA, PMPCB, PMVK, PNN, PNP, PNPLA6, PNPO, POGZ, POLDIP2, POLR1B, POLR1F, POLR2B, POLR2C, POLR2G, POLR2H, POR, PPA1, PPA2, PPAT, PPCS, PPFIA1, PPIA, PPIB, PPIC, PPID, PPIH, PPM1G, PPM1K, PPME1, PPP1R10, PPP1R12A, PPP1R12B, PPP1R13B, PPP1R15B, PPP1R3D, PPP1R7, PPP2R1A, PPP2R2A, PPP4C, PPP5C, PPP6C, PPP6R3, PPRC1, PRDM15, PRDX1, PRDX2, PRDX3, PRDX4, PRDX5, PRDX6, PREP, PRG4, PRICKLE3, PRIM2, PRIMA1, PRKAR1A, PRKAR1B, PRKCI, PRKCQ, PRKCSH, PRKDC, PRMT1, PRMT5, PRMT6, PROB1, PRPF19, PRPF3, PRPF4, PRPF40A, PRPF8, PRPS1, PRPSAP1, PRPSAP2, PRR14L, PRR36, PRRC2C, PRSS3, PSD, PSMA1, PSMA2, PSMA3, PSMA4, PSMA5, PSMA6, PSMB1, PSMB3, PSMB4, PSMB5, PSMB6, PSMC1, PSMC2, PSMC3, PSMC4, PSMC5, PSMC6, PSMD1, PSMD10, PSMD11, PSMD12, PSMD13, PSMD14, PSMD2, PSMD3, PSMD5, PSMD6, PSME1, PSME2, PSMF1, PSMG1, PTBP1, PTBP3, PTCD1, PTGES3, PTPA, PTPN1, PTPN11, PTPN13, PTPN18, PUF60, PURA, PWWP4, PXN, PYCR3, PYGB, QARS1, QRICH2, QTMAN, R3HCC1L, RAB10, RAB11FIP1, RAB13, RAB14, RAB15, RAB18, RAB21, RAB25, RAB2A, RAB35, RAB39B, RAB5A, RAB5B, RAB5C, RAB7A, RAB8A, RABEP1, RACK1, RAD23A, RAD23B, RAD50, RAE1, RALY, RAN, RANBP10, RANBP2, RANGAP1, RAP1GAP, RARS1, RASGRP2, RAVER2, RBBP4, RBBP7, RBM12, RBM14, RBM19, RBM23, RBM8A, RCC1, RCC2, RCN2, RDX, RECQL, RECQL4, RELA, REST, REV1, REXO1, RGS12, RHEB, RHOA, RIF1, RIMS2, RIPK1, RLIM, RNASEH1, RNF114, RNH1, RNPEP, RNPS1, ROBO1, ROBO2, RP1L1, RPA1, RPL10, RPL10A, RPL11, RPL12, RPL13, RPL13A, RPL14, RPL15, RPL17, RPL18, RPL18A, RPL21, RPL22, RPL23, RPL23A, RPL24, RPL27, RPL27A, RPL28, RPL29, RPL3, RPL31, RPL32, RPL34, RPL35A, RPL38, RPL4, RPL5, RPL6, RPL7, RPL7A, RPL8, RPL9, RPN1, RPN2, RPS11, RPS12, RPS13, RPS14, RPS15, RPS15A, RPS16, RPS17, RPS18, RPS19, RPS2, RPS20, RPS23, RPS24, RPS25, RPS27, RPS28, RPS3, RPS3A, RPS5, RPS6, RPS6KA3, RPS6KB1, RPS7, RPS8, RPS9, RPTN, RRBP1, RRM1, RRM2, RSF1, RTCB, RTN3, RUVBL1, RUVBL2, S100A11, S100A4, S100A9, SACK1F, SAFB, SAMD15, SAP18, SARS1, SARS2, SART3, SASH1, SCAMP4, SCARF1, SCEL, SCIMP, SCN5A, SCRN1, SCYGR1, SDF2, SDF2L1, SDHA, SEC11A, SEC13, SEC16A, SEC22B, SEC23A, SEC23B, SEC24C, SEC31A, SEC63, SEH1L, SELENBP1, SENP2, SENP6, SEPHS1, SEPTIN2, SEPTIN4, SEPTIN7, SEPTIN8, SEPTIN9, SERBP1, SERPINB1, SERPINB6, SERPINH1, SETD1A, SETD3, SETD5, SF3B2, SF3B3, SFN, SGO2, SH2D2A, SH2D3A, SH3GLB2, SH3TC1, SHANK2, SHMT1, SHMT2, SHROOM2, SHROOM4, SIGLEC6, SIN3A, SKAP2, SKIC8, SLC1A5, SLC20A1, SLC22A16, SLC25A24, SLC25A3, SLC25A45, SLC27A4, SLC45A4, SLF2, SMAD2, SMARCC2, SMC4, SMG9, SMS, SMU1, SNAI2, SNCAIP, SND1, SNRNP200, SNRPD1, SNRPD3, SNX12, SNX13, SNX2, SNX27, SNX3, SNX5, SNX6, SOD1, SON, SORBS1, SORD, SOS1, SOS2, SOX11, SPATA31H1, SPECC1, SPECC1L, SPEG, SPEN, SPIDR, SPMIP3, SPR, SPRED1, SPRYD4, SPTAN1, SPTBN1, SPTBN2, SPTLC1, SPTY2D1, SRA1, SRI, SRM, SRP14, SRP19, SRRM2, SRRT, SRSF1, SRSF3, SRSF4, SRSF6, SRSF7, SRSF9, SSB, SSR4, ST3GAL5, ST6GAL1, ST7, STAM, STARD10, STARD9, STAT1, STAT3, STAU1, STIP1, STK32C, STMN1, STRAP, STRBP, STRN4, STUB1, STXBP3, SUCLA2, SUCLG1, SUFU, SUPT20H, SUPT5H, SUV39H2, SYNCRIP, SYNGAP1, SYNM, SYT16, TACC2, TAF15, TAGLN2, TALDO1, TARDBP, TARS1, TASOR2, TATDN1, TBC1D15, TBC1D2B, TBC1D4, TBCB, TBCC, TBKBP1, TBL3, TCF20, TCHH, TCHP, TCP1, TENM4, TEX15, TEX26, TF, TFAP2D, TFEB, TFRC, THAP10, THSD4, TIA1, TIAL1, TIAM1, TICRR, TIMELESS, TIMM44, TIPARP, TKT, TKTL2, TLK1, TLK2, TLL1, TLN1, TM9SF2, TM9SF3, TMED10, TMED2, TMED3, TMED7, TMED9, TMEM131L, TMEM132D, TMEM236, TMEM40, TNFAIP3, TNPO1, TNPO3, TNRC6A, TNRC6C, TNXB, TOLLIP, TOP2A, TOPORS, TPI1, TPP2, TPR, TPT1, TRA2B, TRABD2A, TRAP1, TRIM23, TRIM25, TRIM28, TRIM33, TRIM37, TRIM39, TRIM63, TRIOBP, TRIP6, TRNT1, TRPS1, TSEN34, TSFM, TSHZ1, TSPAN12, TSPOAP1, TST, TTC14, TTLL11, TTLL12, TTLL9, TTN, TUBA4A, TUBA4B, TUBB, TUBB3, TUBB6, TUBGCP6, TUFM, TULP1, TULP2, TUT7, TWF1, TWNK, TXLNA, TXN, TXNDC12, TXNL1, TYMS, U2AF2, UBA1, UBA2, UBA6, UBE2I, UBE2M, UBE2Z, UBR4, UBXN1, UCHL3, UCHL5, UCK2, UCP2, UGDH, UGGT1, UGP2, UHRF2, ULK2, UMPS, UNC45A, UNC80, UPF1, UQCRC2, USO1, USP1, USP10, USP11, USP12, USP14, USP15, USP16, USP17L15, USP19, USP20, USP24, USP25, USP28, USP3, USP30, USP32, USP34, USP36, USP38, USP4, USP40, USP42, USP46, USP47, USP48, USP5, USP54, USP6, USP6NL, USP7, USP8, USP9X, USP9Y, UTP23, VARS1, VASP, VAV2, VCP, VCPIP1, VDAC1, VDAC2, VDAC3, VEGFA, VGLL4, VILL, VPS13A, VPS26A, VPS29, VPS33A, VPS33B, VPS36, VPS45, VWA8, VWF, WARS1, WDFY1, WDFY3, WDR1, WDR5, WDR77, WDR82, WRN, WWC3, WWP1, XIRP2, XKR6, XPA, XPNPEP1, XPO1, XPOT, XRCC5, XRCC6, XRN2, YARS1, YARS2, YBX1, YIPF5, YKT6, YTHDC2, YWHAB, YWHAE, YWHAG, YWHAH, YWHAQ, YWHAZ, ZBTB10, ZBTB11, ZBTB16, ZC3H3, ZC3H7B, ZC3HAV1, ZEB1, ZFHX3, ZMAT1, ZMIZ1, ZMIZ2, ZNF142, ZNF185, ZNF217, ZNF229, ZNF316, ZNF317, ZNF318, ZNF347, ZNF354A, ZNF366, ZNF407, ZNF44, ZNF440, ZNF469, ZNF473, ZNF503, ZNF516, ZNF518A, ZNF521, ZNF525, ZNF541, ZNF550, ZNF563, ZNF589, ZNF606, ZNF609, ZNF638, ZNF646, ZNF652, ZNF682, ZNF687, ZNF7, ZNF703, ZNF709, ZNF763, ZNF799, ZNF804A, ZNF804B, ZNF827, ZNRD2, ZRANB2, ZZEF1
Column: 44386_2026_92_MOESM6_ESM.xlsx-MaxDIA_PA_PR619-Gene_names

Genes (46): ATXN3, BAP1, CYLD, OTUB1, OTUB2, OTUD1, OTUD4, OTUD6B, OTUD7B, TNFAIP3, UCHL3, UCHL5, USP1, USP10, USP11, USP12, USP14, USP15, USP16, USP17L15, USP19, USP20, USP24, USP25, USP28, USP3, USP30, USP32, USP34, USP36, USP38, USP4, USP40, USP42, USP46, USP47, USP48, USP5, USP54, USP6, USP6NL, USP7, USP8, USP9X, USP9Y, VCPIP1
Column: 44386_2026_92_MOESM6_ESM.xlsx-MaxDIA_PA_PR619_DUBs-Gene_names

Paper: PMC13710844 (part 3 of 5)
